Paper: PMC11163469
Gene lists read by software from the paper's tables and supplementary files (Rummagene). Names were converted to human gene symbols, whatever the organism studied; row order is not kept.

Column: jp4c02580_si_001.pdf-34-Compound_1; jp4c02580_si_001.pdf-35-Compound_2; jp4c02580_si_001.pdf-36-Compound_3; jp4c02580_si_001.pdf-37-Compound_4; jp4c02580_si_001.pdf-38-Compound_5; and 3 more
Genes (5): C2 C3 C4A C5 C6

Column: jp4c02580_si_001.pdf-39-Compound_6
Genes (6): C2 C3 C4A C5 C6 PSMD1

Column: jp4c02580_si_001.pdf-45-Compound_12
Genes (5): C2 C3 C5 C6 SLC10A4
